Paper: PMC5355670
Source: Rummagene, which extracts columns of genes from supplementary tables. Genes are given as human symbols even where the study used another organism, and not in the table's order.

Column: mmr-14-06-5093.nxml--Gene_symbol
Caption: levels. All the primers were provided by Shanghai Sunny Biotechnology Co., Ltd. (Shanghai, China; **Table I**)  Primer sequence and basic information for the 18 differentially expressed genes are listedKrt18Erbb2MYH9CAV1PRSS3MT1XAMFRENTPD5AKAP12Aldh7a1GADD45αPCNAPHGDHFTSJ3FKBP10FABP3KYNUCPS1
Genes (14): AKAP12, AMFR, CAV1, CPS1, ENTPD5, FABP3, FKBP10, FTSJ3, KYNU, MT1X, MYH9, PCNA, PHGDH, PRSS3
